Gene lists read by software from the paper's tables and supplementary files (Rummagene). Names were converted to human gene symbols, whatever the organism studied; row order is not kept.

Genes (533): ABI3, ABLIM1, ACAP2, ACTN4, AHNAK, AKAP13, AKIRIN2, ALOX5AP, AMD1, ANAPC11, ANAPC16, ANXA1, ANXA11, ANXA2, ANXA5, AOAH, AP2M1, APBB1IP, APOBEC3G, ARF6, ARGLU1, ARHGAP9, ARHGDIB, ARID5B, ARL4C, ARL6IP4, ARL6IP5, ARPC1B, ARPC2, ARPC3, ARRB2, ATP5F1A, ATP5F1C, ATP5F1D, ATP5MC2, ATP5MC3, ATP5PF, ATP6V1F, ATRAID, BATF, BAX, BBLN, BRK1, BSG, BST2, BTG1, BUB3, CALM1, CALM2, CALM3, CALR, CAP1, CAPG, CAPZB, CCL4L2, CCL5, CCND2, CCNDBP1, CCNH, CCNI, CCT8, CD2, CD27, CD3D, CD3E, CD3G, CD44, CD55, CD6, CD69, CD7, CD74, CD82, CD8A, CD96, CDC42EP3, CDKN1A, CDKN1B, CELF2, CFL1, CHMP2A, CHORDC1, CHST11, CIRBP, CKLF, CLIC3, CMTM6, CNN2, COPE, COPS6, COTL1, CREM, CRYBG1, CSK, CSNK2B, CSRNP1, CTLA4, CTSW, CXCR3, CXCR4, CXCR6, CYBC1, CYTIP, DBI, DCTN3, DCXR, DDX21, DEK, DGUOK, DNAJB1, DNAJC8, DNPH1, DOCK8, DPP7, DUSP4, DYNLL1, DYNLT1, ECH1, EDF1, EEF1A1, EEF1G, EEF2, EID1, EIF1, EIF3D, EIF3E, EIF3F, EIF3H, EIF4A1, EIF4A3, EIF5A, EIF6, ELF1, EMC7, EMP3, ENSA, ENTPD1, ERGIC3, ETS1, EVI2A, EVL, FCMR, FDFT1, FIS1, FKBP11, FKBP1A, FKBP5, FKBP8, FOS, FOSB, FOSL2, FXYD5, FYN, FYRD1, GABARAP, GADD45B, GBP5, GDI2, GGNBP2, GIMAP4, GIMAP7, GPI, GPR171, GPR183, GPRIN3, GPX4, GRB2, GYG1, GYPC, GZMA, GZMB, GZMH, GZMK, H3-3B, H4C3, HADHA, HCLS1, HCST, HLA-A, HLA-C, HLA-DPA1, HLA-DPB1, HLA-DRA, HLA-DRB1, HLA-DRB5, HMGB1, HMGB2, HMGN1, HMGN2, HMGN3, HNRNPA2B1, HNRNPA3, HNRNPK, HNRNPL, HNRNPR, HOPX, HSPD1, HSPH1, ID2, IER2, IFI27L2, IFITM1, IFITM2, IFRD1, IKZF3, IL2RB, IL7R, IPCEF1, ISCU, ITGA4, ITGAE, ITGB2, ITGB7, ITK, ITM2A, ITM2B, ITM2C, IVNS1ABP, JAK3, JAML, JPT1, JTB, JUN, JUNB, JUND, KDELR1, KDM6B, KHDRBS1, KLF2, KLRD1, LAPTM5, LAYN, LCK, LCP2, LDHA, LDHB, LGALS1, LIMD2, LIMS1, LITAF, LMNA, LSP1, LTB, LY6E, LYST, MACROH2A1, MAF1, MAP4K1, MAT2B, MATK, MCUB, MDH1, MDH2, MEA1, METTL9, MFF, MGAT4A, MIEN1, MOB1A, MPC2, MRPL18, MRPL57, MRPS34, MSN, MT-ND1, MT-ND2, MT-ND3, MT1X, MT2A, MTDH, MTHFD2, MYADM, MYH9, MYL6, NAMPT, NAP1L4, NCOR1, NCOR2, NDUFS7, NDUFS8, NDUFV1, NDUFV2, NEDD9, NEU1, NHP2, NIBAN1, NKG7, NME3, NONO, NR3C1, NR4A3, ODF2L, OGA, OSTF1, OTUB1, OXNAD1, PAG1, PAK2, PAPOLA, PARK7, PARP1, PARP8, PAXX, PBXIP1, PDCD1, PDCD4, PDCD6, PDE3B, PDE4B, PDE4D, PDIA3, PDIA6, PFN1, PGAM1, PHLDA1, PHPT1, PHYKPL, PIK3IP1, PIK3R1, PIM3, PIN1, PLK3, PLP2, PNISR, POLD4, POLR2E, POLR2G, POLR2K, POLR3GL, PPIB, PPM1B, PPP1CA, PPP1CC, PPP1R10, PPP1R18, PPP4R2, PRDM1, PRDX5, PRELID1, PRF1, PRKAR1A, PRKCH, PRRC2C, PSMA1, PSMA6, PSMB8, PSME1, PSME2, PSMF1, PTGER4, PTMA, PTPN1, PTPN22, PTPN7, PUF60, RAB27A, RABGAP1L, RAC2, RACK1, RAD21, RALGAPA1, RALY, RASAL3, RBBP4, RBL2, RBM3, RBPJ, REL, RER1, RESF1, REST, RGS1, RGS10, RHOA, RHOB, RHOC, RHOH, RNASEK, RNF167, RNF19A, RNF7, ROMO1, RORA, RPL13A, RPL14, RPL23A, RPL24, RPL26, RPL27, RPL27A, RPL28, RPL30, RPL31, RPL34, RPL35, RPL35A, RPL36, RPL36A, RPL37, RPL37A, RPL38, RPL39, RPL4, RPL41, RPL7, RPL7A, RPL8, RPLP0, RPLP1, RPLP2, RPS12, RPS14, RPS15, RPS15A, RPS16, RPS2, RPS21, RPS23, RPS24, RPS25, RPS27, RPS28, RPS29, RPS3, RPS3A, RPS4Y1, RPS6, RPS7, RPSA, RSRC2, RTRAF, RUNX3, S100A10, S100A4, S100A6, SAT1, SCAND1, SCML4, SDF2L1, SDF4, SELENOK, SELENOW, SERF2, SH2D1A, SH3BGRL, SH3BGRL3, SH3KBP1, SIGIRR, SIRPG, SLA, SLA2, SLC2A3, SLTM, SMARCA2, SNRPD3, SNRPN, SNX17, SNX9, SP100, SPCS1, SQSTM1, SRI, SRP14, SRSF2, SRSF4, SRSF5, SRSF7, STK17B, STMP1, SUMO2, SYNGR2, SYTL3, TAF15, TAGLN2, TALDO1, TANK, TAX1BP1, TC2N, TCEA1, TENT5C, TGOLN2, THEMIS, THRAP3, TLE5, TLN1, TMEM123, TMEM14C, TMEM179B, TMEM230, TMEM258, TMEM59, TMSB10, TMX4, TNFAIP3, TNFAIP8, TOB1, TOMM5, TOMM7, TOX, TPT1, TRAPPC1, TRIM22, TSEN54, TSPAN14, TUBA1A, TUBA1B, TUBA1C, TUBB4B, TUFM, UBC, UBE2D2, UBE2V1, UBXN4, UCP2, UQCRFS1, VIM, VOPP1, VPS28, WAS, WDR1, WDR83OS, XBP1, XRCC5, YBX1, YPEL5, YWHAB, YWHAH, ZBTB38, ZC3H12A, ZEB2, ZFAND2A, ZFP36, ZNF331
Column: Table3.xlsx-Tc17_Tex-Table_S3_Common_differentially_expressed_genes_in_Tc17_CD8_Tex_or_Th17_cells

Genes (362): ABI3, ABRACL, ACTB, ACTR3, ADAM10, ADAM12, ADAM19, ADD3, ADGRE5, AGPAT5, AHNAK, AHR, AKAP13, AKIRIN2, ALOX5AP, ANAPC16, ANKRD28, ANKRD44, ANXA1, APBB1IP, ARAP2, ARHGAP18, ARHGDIB, ARHGEF6, ARHGEF7, ARID5A, ARL3, ARL6IP5, ARPC1B, ASB2, ATF7IP, ATM, ATP10D, BCL2L11, BMAL1, BRD2, BRK1, BST2, C1GALT1, CAMK4, CAPG, CAPN7, CAPZB, CAT, CCL20, CCL4, CCNH, CCR6, CCR7, CD2, CD27, CD3D, CD3E, CD3G, CD40LG, CD44, CD53, CD55, CD7, CD82, CD8A, CD96, CDKN1A, CDV3, CEBPD, CELF2, CERK, CFL1, CHMP1B, CHST11, CKLF, CLIC3, CMTM6, COMMD8, CPD, CRACR2A, CRIP1, CSRNP1, CST7, CTLA4, CTSH, CTSW, CXCR3, CXCR6, CYTIP, DAPK2, DEK, DUSP4, DUSP5, DYNLT1, ECH1, EEF1A1, EEF1G, EEIG1, EGR1, EID1, EIF4A3, EMP3, ENTPD1, ERN1, ETS1, EVI2A, EVL, FAU, FCMR, FKBP11, FKBP1A, FKBP5, FKBP8, FLOT1, FOS, FOSB, FSD1, FURIN, FYCO1, FYN, G3BP1, GADD45B, GIMAP4, GNLY, GOLIM4, GPCPD1, GPR171, GPR183, GPR25, GPR34, GPR65, GRAMD2B, GZMB, H1-10, H2AZ2, H3-3B, H4C3, HCLS1, HDLBP, HIPK2, HLA-B, HMGN1, HMOX2, HNRNPL, HNRNPUL1, HSPA8, ID2, IER2, IFI44, IFITM1, IFITM2, IKZF3, IL17A, IL18R1, IL23R, IL26, IL7R, INPP4A, IPCEF1, ISCU, ITGA4, ITGAE, ITK, ITM2B, JAK1, JAK3, JAML, JMY, JUNB, KCNA3, KDM6B, KIF13B, KLF2, KLF3, KLRB1, LAPTM5, LAYN, LCP2, LDHA, LGALS1, LIMD2, LIMS1, LITAF, LMNA, LPXN, LSP1, LTB, LYST, LZTFL1, MAEA, MAN1A1, MARCKSL1, MAST4, MCUB, METTL9, MGAT4A, MGAT5, MINDY2, MIS18BP1, MMP24OS, MSC, MT2A, MYADM, MYH9, N4BP2, NAB1, NAP1L4, NDUFS8, NEU1, NFATC2, NPC1, NR3C1, NR4A1, NR4A2, ODF2L, OSTF1, OXNAD1, P2RY8, PAK2, PARK7, PARP8, PARVB, PAXX, PBXIP1, PDE3B, PDE4D, PDIA6, PEBP1, PFKFB3, PFN1, PHTF2, PHYKPL, PIK3IP1, PIK3R1, PLK3, PLP2, PMAIP1, PNISR, POLR1E, POLR3GL, PPM1B, PRDM1, PRF1, PRKAR1A, PRKCH, PRR5, PTGER2, PTPN22, RAB27A, RABGAP1L, RAP1A, RAP1B, RARA, RASA2, RASA3, RBL2, RBMS1, RBPJ, RESF1, RETREG1, RGCC, RGS1, RHOA, RIPOR2, RNF167, RORA, RORC, RPL23A, RPL26, RPL27A, RPL28, RPL34, RPL35A, RPL36, RPL36A, RPL37, RPL37A, RPL38, RPL39, RPL41, RPS14, RPS15A, RPS21, RPS24, RPS25, RPS27, RPS28, RPS29, RPS4Y1, RUNX2, S100A10, S100A4, SAT1, SCML4, SELENOT, SERTAD1, SH3BGRL3, SH3KBP1, SH3TC1, SIRPG, SLA2, SLAIN2, SLAMF6, SLC2A3, SLC4A7, SMAP2, SMARCA2, SMCO4, SOCS3, SORL1, SPOCK2, SPON2, SRGAP3, SRI, SSBP4, STING1, SYTL3, TANK, TBXAS1, TC2N, TCF7, TCTN3, TESC, TGFBR2, THEMIS, TIFA, TIMP1, TMBIM6, TMED8, TMEM14C, TMEM167A, TMEM230, TMEM59, TMIGD2, TMSB10, TMSB4X, TNF, TNFRSF25, TNS3, TOB1, TOX, TOX2, TP53INP1, TPT1, TSEN54, TUBA1A, TUBA1B, TUBA1C, TUBA4A, TUBB2A, TUBB4B, UBASH3B, UCP2, UNG, UPP1, VASP, VIM, VPS13C, WDR1, XBP1, YPEL2, YPEL5, YWHAH, YWHAQ, ZFP36, ZNRF1
Column: Table3.xlsx-Tc17_Th17-gene

Genes (183): ABCC3, ABCC5, ABHD11, ADH1C, AGPAT2, AGR3, AHNAK, AKR1B10, ALDH1A1, ALDH3A1, ALDOB, ANKRD36C, ANO7, ANPEP, ANXA10, APP, AQP5, ARL14, ARPC1B, ASS1, ATP1A1, ATP2A3, AZGP1, B4GALNT3, BCAS1, C16orf89, CA2, CA9, CALML4, CAMK2N1, CAPN8, CCL25, CD74, CD9, CDH17, CDX1, CEACAM6, CES2, CHP2, CIRBP, CKB, CLDN15, CLDN18, CLDN3, CLDN4, CLDN7, CLU, CMBL, CPS1, CTNNB1, CXCL17, CYP3A5, CYSTM1, CYTIP, DDX60, DHRS11, DMBT1, DNAJB1, DUSP2, EEIG1, EPCAM, EPS8L1, ETHE1, FABP1, FABP2, FCGBP, FMOD, FTL, FUT9, GAPDH, GCNT3, GKN1, GKN2, GLUL, GOLIM4, GPA33, GSN, HLA-DPB1, HLA-DRA, HMGA1, HSD17B11, HSD17B2, IFI27, IFITM3, IGFBP2, IL32, IL33, ITM2A, KCNE2, KLK11, KRT20, KRT7, LAMA3, LAMB3, LDHB, LEFTY1, LGALS3, LGALS4, LGALS9B, LGALS9C, LIMA1, LIPF, LMO7, LTF, LYZ, MALL, MDK, MISP, MLEC, MLPH, MSLN, MSMB, MT1F, MT1G, MT1H, MT1M, MT1X, MUC1, MUC13, MUC17, MUC3A, MUC5AC, MUC6, MUCL3, NBL1, NR2F2, NUCB2, OASL, OLFM4, PCK1, PDIA2, PGA3, PGA4, PGA5, PGC, PHB2, PHGR1, PPP1R1B, PRAP1, PRSS3, PSCA, PSMA7, PYCARD, RASEF, REG1A, REG4, RGCC, RNASE1, RNF213, RPL28, RPS19, RPS21, RPS4Y1, S100A10, S100A16, S100A6, S100P, SERPINA1, SERPINB5, SERPINB6, SI, SLC39A5, SLC5A5, SPATS2L, SRGN, SULT1C2, SYTL2, TENT5C, TFF1, TFF2, TFF3, TMEM176A, TMEM176B, TMEM45B, TMEM97, TMT1A, TSC22D3, TXN, VIL1, VILL, VIM, VSIG2, WFDC2
Column: Table4.xlsx-deg-Unnamed_6

Genes (49): AGR3, ALDOB, ANPEP, AOC1, APOA1, CCL20, CCT2, CDH17, CDHR5, CES2, CLDN3, CLDN4, CLDN7, CXCL1, DMBT1, FABP1, FABP2, FTL, HES1, HLA-A, IL32, ISG15, KRT7, LCN2, LEFTY1, LGALS3, LGALS4, MDK, MISP, NFKBIA, OLFM4, PCK1, PHGR1, PI3, PPP1R1B, PRAP1, PRSS3, RBP2, REG4, S100A10, SERINC2, SPINK4, TCIM, TFF3, TM4SF4, TMC5, TMEM17, TRIM31, TSPAN7
Column: Table5.xlsx-Sheet1-Table_S5_marker_genes_of_tumor_and_normal_cells

Genes (50): AGR2, ALDH1A1, ALDH3A1, ANXA10, BRI3, CA2, CA9, CD63, CLDN18, CTSE, CXCL17, CYSTM1, EEF1A1, FABP5, FOXQ1, GHRL, GKN1, GKN2, GLUL, IGFBP2, IL33, KCNE2, KLF2, LIPF, MSMB, MUC1, MUC5AC, MUC6, MUCL3, PAPSS1, PGA3, PGA4, PGC, PSCA, REP15, RNASE1, RPS4Y1, S100P, SLC12A2, SOSTDC1, SPINK1, TAGLN2, TFF1, TFF2, TM9SF3, TMSB4X, TMT1B, TSPO, VSIG1, VSIG2
Column: Table5.xlsx-Sheet1-Unnamed_1

Paper: PMC12122342
